Paper: PMC10349994 (part 6 of 7)
Source: Rummagene, which extracts columns of genes from supplementary tables. Genes are given as human symbols even where the study used another organism, and not in the table's order.

Column: media-10.xlsx-D21_IFNvsCtrl-geneSymbol
Caption: exon skipping events in T21 cells (vs. D21) under basal conditions (Fig 5A, B; **Figure 5 – source data 1**)
Genes (207): MDM2, ANKRD46, DTX2, PCSK4, ICAM5, TSC22D2, SELENOI, PPP1R12B, SMN1, IFI27, TOX2, EXO5, C8orf89, CBS, COL19A1, ZCCHC7, PTTG1IP, CIB2, CCZ1, ZNF346, IL18BP, NFE2L2, OGFOD3, MAP3K7CL, RPS6KA3, UNC5CL, PDE6B, AHI1, NIPSNAP3B, UBIAD1, ZNF292, TROAP, PDXK, CORO7, NPIPB5, DSE, ZNF195, GARNL3, SPIDR, FANCI, MTHFSD, RNF121, SEC22A, WBP1, PLD3, GIGYF2, OXA1L, FLYWCH1, DPH7, UBL7, PRSS16, RPS19, ZNF136, GALK2, ARPC2, KIAA1191, TDP1, KCTD21, RAP1A, CDKN3, DECR2, UGGT2, CCDC150, BBS9, DNAH1, SERGEF, ARPC4-TTLL3, PGAP2, TINF2, NR4A2, TRPT1, SPATS2, ZNF17, NUP214, RWDD1, STIMATE-MUSTN1, ATPAF2, TAOK3, TBC1D5, NFATC3, STX16, TSNARE1, ZNF254, LIPT1, CD72, NT5C2, RFESD, RBM41, PARD3, ELK4, STK33, CEP57L1, HNRNPH1, TCTN1, ANKRD65, RANBP3, KEL, TENM3, HDHD5, TPK1, TTC13, IRAK4, ICAM2, AGAP4, ZEB1, PHACTR4, RREB1, SLC25A19, NSRP1, ACADVL, EZH2, FKBP7, PHYHD1, MCEE, SCRN3, POLR3H, SIRT1, ATF7IP2, DMKN, FAM151B, CR1, CDKL3, MEF2C, ABCA5, GPR160, SRSF4, RAD52, BTNL9, SPAG6, RPL41, SMARCA2, CTSC, ABHD17B, EWSR1, GTF2H1, SV2B, GPATCH2, ACAD8, RDH11, NPRL2, CACNB1, ASH1L, ZNF214, MROH8, TLE4, ZNF226, CS, KANTR, KRABD4, UTP4, FBXL5, EIF3E, TAF6, IGSF3, ZNF28, NPIPA8, VPS29, GPRASP3, ALDH8A1, ZBTB1, LYRM9, ITGA10, TTC23, MICOS10, CCDC90B, MYL6, KLHDC4, SLC25A12, WARS1, TIMMDC1, MEIG1, IMMP1L, CATSPER2, SIRT2, TEX264, CLEC17A, DPP8, FKRP, CCM2, DECR1, CEP63, ZNF185, MS4A15, ATP5MJ, STARD3NL, FER, MRNIP, CNOT2, TBC1D32, WASF1, EEF1D, SLC16A14, EFCAB13, RBM23, PLAGL1, ST6GAL1, MAGI1, GCSAM, SEC61A2, PCNP, C1orf159, MTMR2, CCNL1, ENOX2, PEX2, AFF3, HYCC2

Column: media-10.xlsx-T21_IFNvsCtrl-GeneID
Caption: exon skipping events in T21 cells (vs. D21) under basal conditions (Fig 5A, B; **Figure 5 – source data 1**)
Genes (306): KANK2, SRSF4, VPS36, NDUFAF6, SAMD13, NBPF12, DEF8, NT5C2, TEX9, MGST3, POLD1, BTBD19, RRP12, TMEM14B, MISO1, DMKN, SLC38A12, PSME2, RASA4B, MOK, MTF2, ENO1, FER, PTP4A2, ATP6V0B, NAP1L1, SUCLA2, POLL, NDUFB2, ADAMTS6, SMC4, LEPROTL1, APOBEC3G, CCDC191, KIF13A, RNASET2, TRMT2B, PPARA, ATF6, TOX2, ZFX, CS, TBCEL, RHBDD1, COL4A4, ABCB8, GARIN1A, ZNG1E, SLC25A12, AURKA, BBIP1, DENND1A, CHIT1, RIC3, BLTP3B, RCC2, ACP5, ZNF43, SFT2D1, IL17RC, SMURF2, PPP1R12B, ADAM17, ZNF7, MRPL33, SLC7A6, PLGLB1, IL12RB2, HFE, PTER, CYP2R1, ZNF254, TRIOBP, DNAJC24, DAP3, DNAH8, NAV1, FAHD2A, GNPTG, MRNIP, SAMM50, SMARCA2, PILRB, CDH23, FAM120B, FUT8, ATG7, ZNF3, ADPGK, GALNT10, DENND10, AIDA, LRRC23, EPHB6, STK33, MYO15A, ANKS3, LMO7, G3BP2, ATAD3C, N4BP2L2, AKT2, SPATS2, NAB1, AACS, COL4A3, ZNF334, TAOK3, SLC38A6, CD160, ASAH2B, CAPN12, KAT6B, KIAA1217, ADIPOR2, ZNF18, DAG1, HSH2D, PDP2, APOL3, SEPTIN2, UBE2I, DGLUCY, SCAMP5, MORC2, LMBR1, DIS3L2, TPM4, C1orf159, MAP3K7CL, GIGYF2, ST6GAL1, KRIT1, ZUP1, XNDC1N, UPK2, NUDT7, MEF2C, CYSLTR2, INTS7, ZNF26, PCNX2, ICAM3, KLHL7, ERMAP, NCALD, MAP2K2, PPP2R5C, KRABD4, MLH1, IRGM, GMFG, ENPP5, LRRFIP2, GOLT1B, PAM16, RNF34, TMEM254, HSF1, POGLUT3, PVR, CASP7, PKIB, SRP19, NUDT13, DTX2, CD4, SLC25A3, POFUT3, DGKG, CTSC, NOC4L, MPV17, KIAA0586, CHRNB1, TNXB, ST7, ASXL1, HERC3, DPH7, ARL17B, DNAJC4, SLC35D4, TASOR2, WARS1, CENPT, NRL, MAP2K5, TAC3, CRTC2, AP3S1, DPF3, ABCD4, HMGN1, IRF5, EXO5, CD44, AKAP3, TANK, CHN1, ZNF814, RBM14, ZNF226, ELK4, GBA1, UBE2D3, C19orf12, ZNF773, JMJD8, NCSTN, GALNT11, ROBO3, DDX55, PHYKPL, PCBP4, ARFGAP2, FKBP1A, FAM78A, CD72, EEF1D, KCTD9, DCUN1D4, CYBC1, CHL1, FBL, TET2, CCDC150, STK10, WBP1, RNF24, IP6K2, PODXL, SPAG6, CENPK, TLK1, PPCDC, TMOD4, GMPPA, POLG, GDPD1, RBM23, CPS1, SKA3, DPAGT1, LRRC40, CDKN1A, METAP1, STAT6, POU2AF1, RPS3, SLC24A1, ZNF320, BORA, CEP70, MAK, RSRP1, MGST1, CD163L1, ATAD3A, MRPL55, HDGFL3, PEF1, DDX10, UBE2G1, MAPK6, RCC1, IPO11, PRPSAP2, CCNI, TSFM, SMUG1, PACRGL, TBC1D32, OCSTAMP, PRR13, PGAP2, TRIM26, HDHD5, ZBTB37, ZNF638, HEPH, SPIN1, CD22, CLN3, CDK5RAP1, LRRC8D, ZBTB25, METTL3, ZNF765, HYKK, EXOG, HLCS, MYL6, UBN2, KPNA1, ZNG1C, CCDC91, IQCH, EMSY, LSM14B, SP140, CNOT2, ANKRD46, AP1S2, ARPC2, CEP57

Column: media-10.xlsx-T21_IFNvsCtrl-geneSymbol
Caption: exon skipping events in T21 cells (vs. D21) under basal conditions (Fig 5A, B; **Figure 5 – source data 1**)
Genes (304): G3BP2, GDPD1, TBC1D32, ZFX, MYL6, JMJD8, MGST1, MPV17, NUDT13, FUT8, ZNF254, SAMM50, VPS36, ZNF43, ICAM3, ZNF26, PCNX2, ZNF765, RCC1, RASA4B, ADAMTS6, MYO15A, MRNIP, KIAA0586, GMFG, HDHD5, IP6K2, POU2AF1, BLTP3B, COL4A4, TAC3, SLC24A1, ZNF334, KRABD4, CD163L1, ZNF226, ROBO3, CCDC150, RNF24, IQCH, GMPPA, PRPSAP2, HMGN1, DMKN, ASXL1, AP3S1, RPS3, ZNF638, SMC4, CS, SMARCA2, POGLUT3, MAP2K2, DPH7, STK33, WARS1, MOK, LRRC40, FER, MTF2, ZNF18, CD160, DENND10, GALNT11, DEF8, IRF5, TRIM26, LMO7, DPF3, MAK, ADIPOR2, GBA1, INTS7, BTBD19, CENPK, CD22, ST6GAL1, CPS1, ABCD4, ASAH2B, SLC35D4, ZBTB25, EXOG, NDUFB2, FKBP1A, RRP12, POLG, DGLUCY, PAM16, HFE, CDH23, TSFM, CEP70, LRRFIP2, NCSTN, PVR, HLCS, NAB1, ATF6, ZBTB37, ZNG1E, TOX2, CRTC2, RNASET2, IRGM, CYBC1, MORC2, ADAM17, CDK5RAP1, TPM4, EXO5, KPNA1, DNAH8, EEF1D, DCUN1D4, NT5C2, SKA3, CDKN1A, CCDC91, NAP1L1, COL4A3, DIS3L2, CNOT2, EPHB6, DNAJC4, C19orf12, LRRC23, SPIN1, ATAD3C, CHN1, GOLT1B, MAPK6, ZNF3, PEF1, HSF1, POLL, TEX9, DNAJC24, MRPL33, DDX10, ACP5, ZNF7, CENPT, PGAP2, PKIB, IPO11, SLC25A12, MAP3K7CL, NOC4L, DTX2, RHBDD1, AIDA, CD4, ATAD3A, CTSC, ADPGK, PLGLB1, DAG1, TET2, KCTD9, AKT2, NAV1, ZNF814, IL12RB2, CCNI, HSH2D, APOL3, LSM14B, CD72, CCDC191, ANKRD46, GNPTG, DAP3, RBM14, ABCB8, MISO1, TMEM14B, KLHL7, SLC38A6, PTP4A2, ZNF773, MRPL55, TMEM254, FBL, GIGYF2, UBE2I, KRIT1, N4BP2L2, GARIN1A, KANK2, MLH1, ERMAP, PPCDC, TMOD4, SRP19, DGKG, DPAGT1, ARFGAP2, PPARA, METTL3, MATR3, LMBR1, EMSY, NBPF12, AACS, PILRB, PRR13, TANK, FAM78A, KIF13A, PCBP4, CASP7, MEF2C, SMURF2, PACRGL, DENND1A, BBIP1, CEP57, HEPH, AKAP3, PHYKPL, SLC25A3, METAP1, TLK1, NDUFAF6, KAT6B, ANKS3, SP140, PODXL, TASOR2, NRL, SFT2D1, PPP1R12B, RBM23, AURKA, AP1S2, UBE2G1, SLC38A12, PTER, ARL17B, FAHD2A, TAOK3, RSRP1, DDX55, POLD1, SPATS2, OCSTAMP, LRRC8D, GALNT10, ENPP5, BORA, STK10, ATP6V0B, NUDT7, CHL1, SMUG1, WBP1, MAP2K5, IL17RC, HDGFL3, TRIOBP, APOBEC3G, CHIT1, ZNF320, TBCEL, HYKK, RCC2, HERC3, LEPROTL1, RNF34, CLN3, ENO1, CAPN12, ARPC2, POFUT3, ATG7, CYP2R1, SUCLA2, TNXB, CD44, SAMD13, CYSLTR2, KIAA1217, UBE2D3, NCALD, UPK2, UBN2, PDP2, MGST3, PSME2, ELK4, ZUP1, SRSF4, STAT6, ST7, RIC3, CHRNB1, SCAMP5, SPAG6, TRMT2B, FAM120B, PPP2R5C, C1orf159, SLC7A6

Column: media-10.xlsx-D21_CAvsCtrl-GeneID
Caption: exon skipping events in T21 cells (vs. D21) under basal conditions (Fig 5A, B; **Figure 5 – source data 1**)
Genes (294): DPY19L2, FAM228B, EXOG, C1orf159, DECR2, TTC31, TSG101, HPS5, SEPTIN7, DNAJC24, TSLIG1, CTIF, ELK4, LRRC37B, ARMCX4, SETD9, LYRM9, SLC12A9, PGAP2, ZEB1, ITGA10, SH3TC1, SCARF2, DAG1, ANKRD36, NENF, JUP, FKRP, AIDA, ABCD4, RIF1, TSGA10, CD44, NPIPB5, BORA, CPEB1, UBE2D2, BAIAP2, LYPD6B, RPS24, NUGGC, SPIN1, CAPN12, CCDC91, STUB1, ATPAF2, NFATC3, ARHGEF1, CD53, MASTL, SMPD4, ATP2A2, CNOT2, CLHC1, NAB1, DPEP2, DECR1, PRUNE1, PILRB, FAF2, CTBP2, HDHD2, CS, FTSJ1, MYO18A, CAPS2, RAD54B, PARVB, SUN1, RPS19, MTRF1, TBC1D32, ZNF419, CD320, HYI, PATL2, LYPLA1, MTHFD1, FLCN, TPK1, ZNF766, TBXAS1, RHEB, CD226, UBL7, SIN3A, LARP4, EML3, CCDC92, FDXR, APEX1, ABHD14A-ACY1, PRMT7, TFDP2, STK33, C1S, ST3GAL3, CAP1, ANKS3, IRAK4, UROS, ASCC2, ZNF91, UBE2D4, IMMP1L, OSBPL9, IGSF9B, TBL1XR1, EIF3H, KLHL24, NPIPA9, LEPROTL1, TMEM62, EXOC1, DNAJC15, PINX1, LIPT1, PIK3C2A, NDE1, STEAP3, FBXO38, TROAP, ZNF385A, SP2, ABCA5, MDM2, MLH1, FAM151B, CFAP20DC, HEXA, RPS6KA3, CNR1, CANX, PAQR3, RNF216, DTX2, ZNF185, PLD3, ADAMTS13, SIPA1L3, PCNP, TBCEL, MCTP1, NFRKB, SLC6A9, HNRNPH1, EWSR1, ZKSCAN7, GALK2, TRAF4, KATNA1, PTPN6, TMEM217, ELOC, L3MBTL1, PARD3, MANBA, FAM156A, CLEC4A, LGALS9B, KCP, NR3C1, MEIG1, FARS2, FNBP1, ATG7, NDUFAF6, STX16, NUDCD3, NCOA1, SKA3, ARHGEF9, GTF2H1, NEDD1, LTBP3, TCFL5, NRSN2, RHOT1, ZNF655, PRSS16, TAF15, IRF3, LST1, TSNAXIP1, CNOT8, INTS7, IGBP1, SEC61A2, CLEC4C, CIB2, GET1, TEX14, EFTUD2, SPOP, XRRA1, NPM2, TESC, STK38L, TOP6BL, PPP1R13L, DERL1, ITGB3BP, ZIK1, CAPRIN2, GGA1, NRF1, TAPT1, MRPS28, MCU, DCHS1, ZNF322, LMO2, TBC1D5, ENOX2, SPAG4, DYRK1A, UTP25, EYA2, METTL23, SH3KBP1, SPRYD3, HERC2, STYK1, DTWD1, PLEKHM2, C2orf92, C12orf42, EIF2B4, MTO1, NDUFB5, MPHOSPH9, CFDP1, PCNX1, MS4A15, TBCD, ARMC10, TMEM214, METTL27, AMPD3, DEPDC4, GABPB2, ZNF211, PEX5L, CCDC18, METTL3, HDHD5, POLR1D, MECP2, ZNF195, CLEC17A, FANCA, SAXO4, PEX7, FANCI, NACC2, TIMMDC1, GPALPP1, SMN1, SCUBE1, PDE6B, TRNT1, NLGN3, CEP63, ANAPC16, SYCE1L, CFAP44, ATG4D, RABGGTB, MAN2C1, DRC10, POMT1, ERGIC1, ELMOD3, LOC102724594, WDSUB1, ZNG1C, PIGN, NOC2L, FBRS, MLLT10, CRIP3, ZNF287, MAP2K3, ADD1, MEIS2, AAK1, KRIT1, CCM2, GTF2E2, DCTN1, ZNF711, GATD1, TMEM220, APMAP

Column: media-10.xlsx-D21_CAvsCtrl-geneSymbol
Caption: exon skipping events in T21 cells (vs. D21) under basal conditions (Fig 5A, B; **Figure 5 – source data 1**)
Genes (292): BORA, ZNF655, RABGGTB, TSNAXIP1, CNR1, TAF15, LST1, TSG101, LTBP3, CCDC91, DPY19L2, CFAP20DC, PRMT7, ABHD14A-ACY1, NRSN2, OSBPL9, NRF1, ZNF287, DNAJC15, EWSR1, ITGB3BP, GATD1, PIK3C2A, UBE2D2, MCU, PCNP, MAN2C1, CD53, EXOC1, PARD3, PLD3, LARP4, METTL23, CD320, RPS24, FLCN, EFTUD2, ANKRD36, SPOP, TBC1D32, NDUFB5, ZNF766, DAG1, LYPD6B, ATP2A2, CAPS2, PEX5L, TAPT1, ARHGEF9, GTF2E2, HPS5, FKRP, IMMP1L, NENF, CFAP44, ZIK1, SIPA1L3, PGAP2, CTBP2, DERL1, PTPN6, CCDC18, DCTN1, ZNF91, TOP6BL, PCNX1, LMO2, PINX1, ADAMTS13, ABCA5, NUGGC, SUN1, RHEB, TROAP, PATL2, RIF1, CCM2, LYRM9, ZNF322, CLEC4C, CNOT2, FAM151B, HDHD5, EML3, SIN3A, SCUBE1, FDXR, SKA3, HEXA, CFDP1, TMEM214, ZKSCAN7, KCP, ZNF711, PIGN, MCTP1, PDE6B, SPAG4, HDHD2, TBCEL, SAXO4, GTF2H1, SH3KBP1, LYPLA1, FTSJ1, MTRF1, NAB1, C1S, RNF216, STX16, FNBP1, ANAPC16, TRNT1, UTP25, CPEB1, C12orf42, IGBP1, ERGIC1, POMT1, CLEC4A, DYRK1A, ELK4, RPS19, CRIP3, LRRC37B, SCARF2, LIPT1, ZNF185, SYCE1L, NCOA1, TMEM217, FANCI, LGALS9B, NDE1, RHOT1, NR3C1, PPP1R13L, NDUFAF6, STK33, DECR1, CEP63, ELMOD3, SETD9, CLHC1, FANCA, CANX, MECP2, ZEB1, TCFL5, MPHOSPH9, ATPAF2, NFRKB, FBXO38, STYK1, TSLIG1, JUP, HERC2, METTL3, IRAK4, ARMCX4, SPIN1, TMEM62, CNOT8, SP2, CLEC17A, MTO1, SMPD4, TESC, TSGA10, PILRB, MDM2, MRPS28, EYA2, ATG4D, PRSS16, RPS6KA3, TRAF4, EIF3H, CAP1, ITGA10, GABPB2, CD226, DTWD1, ABCD4, HNRNPH1, IGSF9B, MLH1, TBL1XR1, CIB2, DEPDC4, TPK1, IRF3, APEX1, NACC2, GPALPP1, TTC31, STEAP3, NLGN3, ST3GAL3, EIF2B4, MLLT10, ZNF195, NFATC3, NEDD1, STK38L, AAK1, MS4A15, TBCD, TBXAS1, CAPN12, GGA1, NPM2, KRIT1, ADD1, DCHS1, ZNF419, PLEKHM2, NPIPB5, UROS, ENOX2, LOC102724594, PRUNE1, TMEM220, KATNA1, LEPROTL1, NOC2L, FBRS, ARMC10, BAIAP2, MTHFD1, DPEP2, KLHL24, DECR2, SMN1, MEIG1, XRRA1, POLR1D, TIMMDC1, CAPRIN2, ANKS3, SEC61A2, UBL7, C2orf92, TFDP2, ZNF385A, SPRYD3, DNAJC24, L3MBTL1, FAM156A, PAQR3, STUB1, CCDC92, UBE2D4, ATG7, CTIF, AMPD3, ASCC2, NPIPA9, EXOG, MASTL, FAF2, FARS2, METTL27, AIDA, MANBA, GALK2, SLC6A9, ELOC, APMAP, INTS7, TBC1D5, ARHGEF1, FAM228B, MEIS2, PEX7, NUDCD3, MYO18A, DRC10, MAP2K3, ZNF211, HYI, SLC12A9, RAD54B, SH3TC1, PARVB, CD44, TEX14, DTX2, C1orf159, WDSUB1, CS, GET1

Column: media-10.xlsx-T21_CAvsCtrl-GeneID
Caption: exon skipping events in T21 cells (vs. D21) under basal conditions (Fig 5A, B; **Figure 5 – source data 1**)
Genes (307): TOM1L2, AKAP3, RPP38, GLT8D2, DNAJC24, LTBP3, CDK19, TMEM182, NENF, OSBPL9, ZACN, ABHD12, MGST3, SUOX, WASHC2C, SLC16A11, TFDP2, NSD2, ARID3B, NEMF, EPHB6, TAOK3, CFAP70, KANK2, AMPD2, NEDD9, CD44, RPE, SP140, ZSCAN31, CEP57, SPG11, NAP1L1, MAP2K2, ZNF506, FGGY, SFXN2, UBQLN1, SEMA4A, RTF2, METTL15, FAM228B, TRAF3IP3, ZNF283, ENTPD6, SEPTIN2, GGA3, MBNL1, IFTAP, TBC1D5, ANKRD24, BCS1L, HDX, GNB1, ANKRD36B, ZNF320, RAPGEF1, D2HGDH, FER, METTL8, PILRB, DENND1A, SPATA6L, SPIN1, MVB12A, ARIH2, NBPF19, PVR, DDR1, SEPTIN11, ZNG1C, VOPP1, ADAM15, SMC4, SGCE, NSUN6, PRR13, DTX2, NTRK2, MYL6, DPF3, CCDC24, CEBPZOS, GPR141, SLC7A6, DRC8, SIVA1, AURKA, ZNF615, ZNF707, TVP23C, CR1, AIRIM, NAA20, GARNL3, MLH1, ADPGK, TSC22D4, LOC124906010, ELF2, TASOR2, ZBTB7B, NDUFAF5, ENPP5, GOLT1B, DDX3X, SMARCA2, STK33, CANX, ZSCAN12, ATP11A, IKBKG, WDSUB1, FAIM, ZSWIM7, ZFAND6, LRP4, EXT2, MLLT10, GLS2, TMEM150B, TNXB, FAM81A, AP1S2, IRGM, MARCHF7, ZNF823, GGA1, PABPC1L, LGALS9B, POLM, FAM120AOS, LIPT1, MYEF2, PSME3IP1, CFAP251, NRN1, SYCP2L, ATG13, DDX55, COL4A4, CERS4, PLGLB1, PDPK1, KRABD4, NT5C2, SRP19, ZNF239, CAMKK2, TMEM106C, ZNF133, SSR2, LZTR1, ATG7, KANTR, SIPA1L1, CLHC1, MTIF2, RNF121, ZNF45, CKAP5, PXMP2, SFXN5, EVL, CCDC134, EXOC2, NRG2, GALNT6, TMEM218, APOBEC3G, POMT1, G6PC3, ACBD6, MAPK6, UBE2D2, PIGG, NAB1, KLHL24, GLT1D1, TKFC, LOC102724594, KXD1, NME6, NUDC, DBNL, TRAPPC12, ZNF280C, DGLUCY, IL18, ACTR2, ATXN3, FAM78A, AHSA1, LAMA5, POFUT3, PDP2, TRIM69, STARD3NL, VMP1, DMTF1, CLUH, STAU1, TMEM116, ETFA, NAAA, ABHD11, ZNF433, ENO1, ACTMAP, TTC23, UBL7, TBCE, MCOLN2, LRRC59, LEKR1, TSNAXIP1, LRRFIP2, ABCA10, FBXL5, RNASEH2B, ELK4, NELFA, SYP, AFMID, LGMN, TMEM62, PKIB, TMEM14B, THAP3, ICAM3, CAMTA1, ACP5, DTYMK, POLD1, ACTB, SFT2D1, MESD, PARP12, DENND10, TEX9, MTFR1L, PPARA, CYRIB, HDAC3, DICER1, CEP250, DTWD1, ICAM5, FAM120B, RHBDD1, FBL, CPNE3, CRIP3, PCSK4, ICAM2, WDR20, CDS2, CNKSR2, SIRAL2, SLC41A2, FANCI, DHX30, NCOA1, NFATC2IP, RRAGD, UCP2, CAPN12, PLEKHA1, NBPF12, WAS, COPZ2, RANGAP1, MCM8, VPS36, ZNF605, IFT140, NCALD, RTN3, ADGRD1, SIN3A, NDUFAF6, ZNF195, GIPC2, RACGAP1, PGK1, UBIAD1, TCFL5, PTPN2, MCRS1, AMZ2, RPS6KA3, DYRK1A, ZSCAN32, SIGIRR, IKZF3, SLC25A26, XPO1, PPIA, SKA3, AIDA, IKZF4, INTS7, TNRC18, TMEM161A, TRMT10B, TBCEL, LRRC8D

Column: media-10.xlsx-T21_CAvsCtrl-geneSymbol
Caption: exon skipping events in T21 cells (vs. D21) under basal conditions (Fig 5A, B; **Figure 5 – source data 1**)
Genes (304): LGMN, POFUT3, ABHD11, CCDC24, ZBTB7B, ANKRD36B, KXD1, ACTMAP, TSNAXIP1, CNKSR2, PILRB, LRRC59, RANGAP1, LRRFIP2, ANKRD24, ABHD12, SFXN5, TMEM150B, BCS1L, STARD3NL, TNXB, RPP38, UBQLN1, ACTR2, ARIH2, PRR13, AIDA, NSUN6, AP1S2, CRIP3, GGA3, AFMID, UBL7, POMT1, IRGM, TFDP2, FAM120B, DRC8, SLC41A2, CEP250, LEKR1, TASOR2, IFT140, NUDC, CYRIB, NAB1, MVB12A, DDX3X, TMEM218, NFATC2IP, DPF3, LRP4, CLHC1, TRAPPC12, IL18, DBNL, KANK2, MAP2K2, TEX9, SLC25A26, ELK4, ZFAND6, RPS6KA3, CR1, NELFA, NBPF12, NAA20, ZNF605, NTRK2, SPG11, PARP12, NDUFAF5, ADAM15, MCM8, TAOK3, WDSUB1, TNRC18, DENND1A, HDX, CKAP5, TVP23C, ZNF283, SLC7A6, NRN1, ZACN, NAP1L1, ZNF195, ACP5, TMEM182, PDPK1, FAM78A, CPNE3, GARNL3, SSR2, TMEM62, GLS2, ATG13, NPIPB3, CAMTA1, DMTF1, ZNF320, G6PC3, ZNF280C, NT5C2, GLT1D1, SIGIRR, ZNF133, RHBDD1, DICER1, XPO1, PCSK4, THAP3, CANX, IKBKG, TRIM69, PDP2, KANTR, MTIF2, SP140, WASHC2C, SPIN1, TMEM14B, NME6, MYEF2, ZNF823, TCFL5, SRP19, NDUFAF6, MATR3, VMP1, ZSCAN32, LGALS9B, RTF2, UBE2D2, KLHL24, POLM, AHSA1, SKA3, LZTR1, PKIB, FAIM, PGK1, SMARCA2, ENTPD6, GALNT6, ZNF615, CDK19, CLUH, MLLT10, PLGLB1, LOC102724594, DYRK1A, ADGRD1, IKZF4, APOBEC3G, LAMA5, RNASEH2B, METTL15, ZNF707, MCRS1, CD44, MESD, RPE, NBPF19, RRAGD, EVL, VOPP1, COL4A4, UBIAD1, LTBP3, PXMP2, PABPC1L, FAM120AOS, GGA1, ACTB, DTYMK, ZNF239, ACBD6, ATG7, FGGY, ICAM2, NAAA, PVR, WDR20, AMPD2, TMEM161A, ZSWIM7, LIPT1, NRG2, OSBPL9, NEMF, RACGAP1, TRAF3IP3, ENO1, CAPN12, PSME3IP1, SFXN2, SYCP2L, MGST3, VPS36, TOM1L2, SGCE, RNF121, LRRC8D, DTWD1, CDS2, SMC4, STK33, MBNL1, DDX55, EXOC2, TMEM116, ZNF45, TTC23, DHX30, NCALD, RTN3, SEMA4A, CFAP70, TRMT10B, METTL8, NENF, TBCEL, POLD1, TBC1D5, SIRAL2, HDAC3, ELF2, NSD2, GPR141, AMZ2, ARID3B, AURKA, PLEKHA1, PTPN2, TBCE, SPATA6L, SIN3A, D2HGDH, GOLT1B, GIPC2, INTS7, DTX2, NEDD9, ADPGK, GNB1, SUOX, TMEM106C, COPZ2, WAS, ZSCAN12, TSC22D4, FAM228B, FBL, CEP57, MAPK6, MYL6, ZNF433, DDR1, PIGG, CEBPZOS, ICAM3, CCDC134, CAMKK2, CFAP251, STAU1, RAPGEF1, CERS4, SFT2D1, GLT8D2, TKFC, DENND10, FAM81A, ENPP5, EPHB6, AKAP3, IKZF3, FER, ATP11A, ATXN3, IFTAP, FBXL5, PPARA, MLH1, AIRIM, EXT2, PPIA, ZSCAN31, NCOA1, SLC16A11, DGLUCY, SIPA1L1, MCOLN2, UCP2, ETFA, ZNF506, FANCI, ABCA10, MTFR1L, SYP, ICAM5, SIVA1, KRABD4, DNAJC24

Column: media-10.xlsx-D21_CAIFNvsIFN-GeneID
Caption: exon skipping events in T21 cells (vs. D21) under basal conditions (Fig 5A, B; **Figure 5 – source data 1**)
Genes (221): GSS, TBCD, SRSF4, GPR137, GAB2, SQSTM1, ZNF418, TINF2, HNRNPR, IPO11, ANKRD46, MCU, MCTP1, ZNF292, KIF24, APOL3, SIRT1, TSC22D2, PALS2, ADORA2A, SLC7A6, STT3A, GATAD2A, PABIR3, NBPF11, FAM228B, BTNL9, ELOVL7, EIF3H, EXD2, FANCI, ZNF814, TARDBP, NPIPB5, DBF4B, KCNC4, ICOSLG, KXD1, PSME3IP1, ENOSF1, REXO2, TASOR2, SH3YL1, ITIH4, RAD51D, PANK4, SMC4, ZNF484, NQO2, INO80E, TOMM20, PRSS27, NPL, GPHRA, AP3M2, DNAJC4, MTO1, ZNF655, MRRF, TRIM69, ARAP2, INO80C, TRMT2B, KANTR, WASF1, MARCHF2, MRPS35, ZNF528, IFNGR1, ADD1, CCZ1B, SMC2, ALG8, CARMIL2, ZNF548, NBPF15, MBNL1, SPATS2, UBXN11, TTC23, POLL, CNOT2, TTC13, FKRP, SV2B, NDRG4, TCTN1, TSNARE1, TROAP, CASP10, ZNF433, DRC10, GATD3, TMEM39B, CLDND1, FUT8, FAM186B, CEL, DNHD1, DYNLL1, KANK2, ARPC2, ZNF195, PACRGL, GPR160, FAM156A, MAP3K7CL, HBP1, NMRAL1, DHRS4L2, RNF121, SLC30A6, PGLS, ATG7, ZNF17, LRRC59, MNMIP1, ENO1, IL9R, DUSP16, CATSPER2, PPP6R3, ASH1L, ZCCHC7, FAM78A, IMMP1L, TRAPPC2L, BRME1, LOC102723996, USP48, ZNF708, BCORL1, ZNF329, CCND3, TARBP2, CENPL, YARS1, MTIF3, HDHD5, PFKM, ATP6V1H, CDKN3, NDUFS8, CCDC24, SMN1, LOC112694756, RPS15, SLC38A1, ROBO3, XPO6, DMKN, STAG2, PPM1A, BRD9, AGFG1, COMTD1, PHF1, PGAP2, ELK4, ZNG1F, NR1H3, AFF3, TBC1D12, CSPP1, LYSMD4, GPRASP3, VPS29, DSE, OPA1, ELMOD3, ACBD6, NR4A2, SETD2, YY1AP1, STAU2, TTLL3, IL15, DCUN1D2, TATDN1, LARP4, CCDC77, PTPRF, NELFA, ACSF2, INTS4, MBD6, FCMR, PARD3, UTP4, UROS, SLC9A5, MINDY1, TMEM14B, TLE4, RABGGTB, ARFGEF2, COL19A1, SELENOI, NPRL2, ZNF84, CCDC120, EXOC2, PPP2R5C, ZNF254, ANKRD39, C1orf159, ZFAND6, MCEE, ZNF346, TRMT10B, MAGI1, U2AF2, BTRC, N4BP1, ATM, TRIT1, PTK2, PARPBP, SIGIRR, MS4A15, ZNF793

Column: media-10.xlsx-D21_CAIFNvsIFN-geneSymbol
Caption: exon skipping events in T21 cells (vs. D21) under basal conditions (Fig 5A, B; **Figure 5 – source data 1**)
Genes (217): RABGGTB, NR1H3, GATD3, DUSP16, ELOVL7, TMEM14B, ZCCHC7, BCORL1, NPL, DMKN, SLC7A6, KANTR, TOMM20, ZNF433, BRME1, ZNF17, AGFG1, PFKM, MS4A15, SLC9A5, GPHRA, MRRF, MCU, CLDND1, FAM156A, SMN1, HBP1, PANK4, UBXN11, ATM, KXD1, SRSF4, ADORA2A, PTK2, AP3M2, ENOSF1, TCTN1, MBD6, KCNC4, C1orf159, FKRP, ASH1L, DSE, GPR137, STAU2, EXD2, IMMP1L, DBF4B, ANKRD46, PGAP2, ZNF484, ZFAND6, NPIPB5, EXOC2, SMC4, ITIH4, DHRS4L2, TLE4, NDUFS8, SELENOI, LYSMD4, ZNF254, IPO11, RNF121, CSPP1, TTC23, ARPC2, DNAJC4, HDHD5, MRPS35, NMRAL1, PACRGL, ZNG1F, ELK4, PRSS27, CCDC24, TSC22D2, XPO6, YARS1, INO80C, MBNL1, ZNF708, IFNGR1, BTNL9, TRIT1, PARPBP, TRMT2B, CATSPER2, MNMIP1, SIGIRR, ZNF329, FAM186B, UROS, ZNF793, ACSF2, YY1AP1, GSS, CCDC77, ZNF84, DCUN1D2, TRAPPC2L, BTRC, MTO1, NBPF15, NQO2, GPR160, GAB2, TARBP2, TROAP, ZNF292, SQSTM1, ZNF346, FAM78A, NBPF11, PHF1, FCMR, MAP3K7CL, GATAD2A, MCEE, MTIF3, ZNF195, KIF24, POLL, PPP6R3, TTLL3, TASOR2, LARP4, HNRNPR, NR4A2, ICOSLG, CCND3, AFF3, CDKN3, TSNARE1, SLC30A6, KANK2, REXO2, FANCI, PSME3IP1, SLC38A1, OPA1, GPRASP3, ROBO3, APOL3, PPM1A, ACBD6, SMC2, CNOT2, FUT8, SV2B, SH3YL1, SETD2, INTS4, NELFA, USP48, INO80E, ENO1, ZNF814, ARAP2, MINDY1, N4BP1, PABIR3, PPP2R5C, SPATS2, CCDC120, TBC1D12, PARD3, RAD51D, ZNF655, DNHD1, TATDN1, CENPL, UTP4, VPS29, ZNF528, ATG7, TRMT10B, PTPRF, ALG8, TBCD, STAG2, TARDBP, TTC13, EIF3H, TINF2, CEL, MCTP1, DYNLL1, TRIM69, TMEM39B, ADD1, SIRT1, NDRG4, PGLS, LRRC59, COMTD1, STT3A, ELMOD3, FAM228B, ARFGEF2, ZNF548, IL15, ATP6V1H, MAGI1, COL19A1, BRD9, IL9R, RPS15, NPRL2, ANKRD39, CARMIL2, U2AF2, DRC10, CCZ1B, WASF1, ZNF418, CASP10

Column: media-10.xlsx-T21_CAIFNvsIFN-GeneID
Caption: exon skipping events in T21 cells (vs. D21) under basal conditions (Fig 5A, B; **Figure 5 – source data 1**)
Genes (262): ZNG1E, DPY30, CLEC17A, LTN1, ZNF438, PSME2, GPHN, ZNF211, ST7, L3MBTL1, HERC5, RFFL, NUP62, TTC22, ZNF43, TDP1, TMEM126A, STK10, NCALD, HDAC5, STRN3, CSGALNACT2, GOLGA3, OGDH, ADCY7, SMPD4, RBM8A, TEX9, SIPA1L1, KDM2A, SMARCA2, PBRM1, SLC25A3, RMDN1, PYGM, MATCAP1, NIBAN3, HNRNPH1, SH3YL1, RPL41, HPS5, IFTAP, ZNF600, NAB1, CFAP54, AMN1, BCL2L11, UNC119, SARS2, FAM169A, CAPN12, ZNF814, RHBDD1, SLC35G1, ZHX3, EIF2B4, ZGRF1, DNHD1, TTC24, DOCK8, ZCCHC17, PLSCR1, U2AF1, PCK2, GPALPP1, MROH8, ZMYND8, ANKAR, DPAGT1, KLHL7, HSF1, B3GALNT2, ADAMTS13, PIEZO2, POU2AF1, N4BP2L2, HHLA2, EMSY, TPM4, RELCH, CCND3, MRPL3, CORO1B, ZEB1, ABL2, CD44, RCCD1, MASTL, GDPD1, DCTN1, CCDC134, ZNF133, CXXC5, ERICH1, GPR160, ABCC10, DPH7, MRPL48, MPPE1, RABGGTB, WARS1, INPP1, CHIT1, PHF12, ELMOD3, METTL15, PABIR3, ANXA4, CARD8, QKI, MBNL1, IRAG2, SLC25A45, ZBTB7B, SUN1, NARF, ANKRD13A, MBP, GBA1, PFDN4, NR1H3, PPP6R2, BAIAP2, MYO3B, CALCRL, KANK2, DNAH8, GTF2IRD2, TBL1XR1, SYCP3, ZNF257, FANCA, CREB1, TASOR2, SLC9A5, PATL2, RIC3, SERGEF, APOBEC3F, SLC24A1, OCEL1, USP54, MAK, MRPL9, CEP57L1, ACCS, EHMT1, ZNF562, TRMT11, IL12RB2, ALG8, TRIQK, LDLR, KNTC1, ZNF26, CNOT2, NTAQ1, TEX264, ENTREP2, RPE, C19orf12, PPP1R12C, TMEM165, JKAMP, POLR3D, TVP23C, SIN3A, VAPB, PACRGL, MRPL55, PDPK1, HFE, PIP5K1B, REELD1, TRIOBP, HMOX2, RASA4B, ZFYVE27, HERC3, YAF2, NOD2, ZNF285, SMC4, ZNF611, EIF4G1, ERMAP, KIAA1217, RAD51, ZNF584, GTF2IRD2B, CDPF1, WASHC3, PRKAB2, AMOTL1, FAHD2A, ANKS3, TRIM27, EEF1D, P2RX4, RNF8, SH3GLB1, ADIPOR2, MED15, SEPTIN2, CWF19L1, TLK1, NUCB1, ALKBH6, CCDC150, BRAP, NGFR, ZNF655, C15orf40, WIPF2, PCNX1, ZNF724, RDH11, MECR, RNFT1, TXNL1, SAXO4, BNIP2, DERL1, NDUFB2, PRC1, STARD3NL, DEF8, KCNN4, D2HGDH, DYRK1A, DOK1, DCUN1D4, ARL17B, TJP2, NEMF, CAPS2, CASKIN1, SPATA18, GALNT10, ARL13B, NBPF1, NPIPB5, CHL1, PTPN2, IRF6, AGBL2, DSE, ZNF736, FAM228B, MARCHF1, LSM14B, DDX10, R3HCC1L, MAPK6, COL4A3, SLC1A4, TRNAU1AP, SLC38A12, DNA2, TMCC1, IRF3, ARMH3

Column: media-10.xlsx-T21_CAIFNvsIFN-geneSymbol
Caption: exon skipping events in T21 cells (vs. D21) under basal conditions (Fig 5A, B; **Figure 5 – source data 1**)
Genes (262): MBNL1, BNIP2, PACRGL, METTL15, SUN1, CSGALNACT2, ZNF655, SIPA1L1, B3GALNT2, C15orf40, GPALPP1, RPL41, ACCS, PHF12, RMDN1, CFAP54, TRIQK, SERGEF, ELMOD3, ANKRD13A, ZNF211, PABIR3, DNAH8, EIF4G1, R3HCC1L, RBM8A, RHBDD1, ZGRF1, NPIPB5, NDUFB2, NUP62, CXXC5, MECR, ZNF133, IRAG2, HPS5, TBL1XR1, MED15, TRIM27, CCDC134, ZNF724, CASKIN1, MPPE1, GOLGA3, HHLA2, DPY30, N4BP2L2, SLC24A1, USP54, DNHD1, TDP1, CHL1, ZNG1E, TJP2, TPM4, PTPN2, SLC9A5, NGFR, SMPD4, ARL17B, STRN3, GPHN, TEX264, ERMAP, PRKAB2, SLC25A45, NCALD, INPP1, ZNF285, FAHD2A, FAM169A, YAF2, PBRM1, TEX9, MATCAP1, WASHC3, ADCY7, ABCC10, ADIPOR2, TRIOBP, RASA4B, SYCP3, KDM2A, SIN3A, ERICH1, TMEM126A, RNF8, TRMT11, PIP5K1B, STK10, CCDC150, SAXO4, ZNF26, MYO3B, D2HGDH, CCND3, SH3YL1, HERC3, ZFYVE27, ANKS3, FAM228B, HNRNPH1, CALCRL, DNA2, SMARCA2, ZNF43, ZHX3, RIC3, NBPF1, KANK2, MRPL55, SH3GLB1, ANXA4, ARMH3, ZNF257, ZNF611, AMOTL1, CWF19L1, TTC24, HMOX2, C19orf12, CEP57L1, ZNF736, ST7, PATL2, RFFL, LTN1, COL4A3, CREB1, DOCK8, SLC38A12, ANKAR, ZNF438, EHMT1, PPP1R12C, CDPF1, CNOT2, TASOR2, PFDN4, DPH7, MATR3, SLC1A4, OCEL1, PRC1, RABGGTB, SLC35G1, BAIAP2, DCUN1D4, RELCH, UNC119, BCL2L11, HERC5, AMN1, NOD2, CORO1B, POLR3D, ZNF584, ALKBH6, REELD1, BRAP, RDH11, ZBTB7B, MASTL, QKI, EMSY, IRF6, NARF, RCCD1, CD44, PYGM, MBP, ADAMTS13, NTAQ1, ZNF600, ZMYND8, MAPK6, PSME2, CAPN12, APOBEC3F, HDAC5, ZNF814, MRPL48, KCNN4, TVP23C, IL12RB2, LSM14B, ARL13B, RAD51, KLHL7, U2AF1, EIF2B4, WIPF2, IFTAP, MRPL9, GPR160, NUCB1, PDPK1, SPATA18, P2RX4, POLR2J3, GDPD1, CHIT1, TTC22, GTF2IRD2, KNTC1, ALG8, CAPS2, POU2AF1, FANCA, PPP6R2, RNFT1, TMEM165, ENTREP2, ABL2, CARD8, DSE, TMCC1, DCTN1, JKAMP, DYRK1A, OGDH, TRNAU1AP, VAPB, TXNL1, HFE, DDX10, STARD3NL, L3MBTL1, KIAA1217, GBA1, ZEB1, DERL1, GTF2IRD2B, NIBAN3, DEF8, AGBL2, MAK, DPAGT1, SLC25A3, HSF1, NEMF, MROH8, EEF1D, NAB1, DOK1, PCK2, MRPL3, SMC4, GALNT10, ZNF562, IRF3, PLSCR1, WARS1, NR1H3, CLEC17A, TLK1, PCNX1, ZCCHC17, SARS2, RPE, PIEZO2, LDLR

Column: media-10.xlsx-D21_CAIFNvsCtrl-GeneID
Caption: exon skipping events in T21 cells (vs. D21) under basal conditions (Fig 5A, B; **Figure 5 – source data 1**)
Genes (280): CDC42SE2, TIMMDC1, BRF1, PARD3, CBS, NOL10, MLLT10, RHBDD3, CCDC120, KRABD5, YARS1, ANKS3, SEC63, CTDSP2, PPP2R2A, RPS6KA3, NBPF15, WBP1, PRPSAP2, RIC3, TTC31, PALS2, CCDC7, DGKQ, SH3YL1, DOCK8, HNRNPR, AP3M2, CCND3, ARPC2, ANO6, THBS3, FUT8, TBC1D32, PBRM1, ENTPD5, MXI1, TFDP2, GATAD2A, ZFP62, TSLIG1, LGALS9B, SLC16A14, FPGS, CPAP, HDAC10, TPM4, LGMN, CNOT2, SP2, GPHRA, PRSS16, MAPKAPK5, NMRAL1, YAF2, LOC102724594, TTC1, ABL2, NNAT, NDUFV1, DRC10, CEP57L1, KANK2, GGA1, SYNGAP1, GALNT6, SCAMP5, BCL11B, RAB8B, CCDC14, SMARCA2, HNRNPH1, RUNX3, NLRP11, PHF3, LCP1, SLAMF1, PUS7L, BRD9, ZNF573, MBNL1, MRPL55, CD70, ALG8, NUGGC, MBD6, MPHOSPH9, ZNF548, MCTP1, PSME3IP1, ZFAND6, FKBP1A, C9orf85, ACSF3, UBXN8, EIF3H, IMMP1L, NLGN3, ZNF10, REXO2, TNXB, ATG13, TMEM214, ICOSLG, SNX3, LOC400499, GARNL3, RAP1GAP2, CRTC2, UBR7, CD226, L3MBTL1, EXOC2, KCTD21, TMEM39B, HOOK1, ZNF707, ADAM15, BTNL9, SLC27A5, CELF1, USP53, FLAD1, DCHS1, FARS2, FANCA, MCOLN3, DRC12, KCP, ATM, IL18BP, PINX1, DAG1, ZNF84, EXOG, ENOX2, UBP1, TSFM, DECR1, INSL3, ANKRD65, FLOT2, CIB2, HSD17B6, PFDN5, RAP1A, KRABD4, IRF3, NFYC, UBE3A, NAAA, ARHGEF1, MTX2, ADAM22, GLTP, ZNF226, TAF6, POU2F2, TRABD, DNAJC4, NENF, IP6K2, MARCHF7, SKA3, CS, ZNF329, NUP214, RPS15, MED25, IRAK3, RBMS3, PPHLN1, CERS4, CLDND1, UBE2D2, NQO2, WASF1, PFKM, RABGGTB, POLR1D, ITGAL, STAT2, SDF2, PHACTR4, ACTR2, BIRC6, IKZF4, DGKI, SERPINH1, CEL, RIDA, GON4L, LIPT1, ITGA10, UNC5CL, NPIPB5, LRTOMT, SEPTIN1, FAM186B, BAIAP2, MFAP3, ELMOD3, U2AF2, TRNAU1AP, SPIDR, EML3, IRAK4, MEF2C, PGAP2, TMEM267, ANP32E, APEX1, ZNF26, ZNF195, UQCC1, FANCI, DNAJC7, TCF7L2, PTPRF, CCDC61, WARS1, SFI1, PLAGL1, WDR20, NIPA1, UBE2K, STK33, GIGYF2, SLC16A6, CD44, TATDN3, IL9R, DCUN1D2, CCZ1, ZEB1, TTC23, ZZZ3, NR1H3, EZH2, ASCC2, MTHFSD, RPL41, ELOC, GSS, RWDD1, GALK2, POM121C, AACS, KCTD20, FNBP1, TRIM27, MTFR1L, SIRT2, ZNF133, SV2B, CHEK1, CCZ1B, ZNF346, USP48, CTBP2, DYNLL1, SRCAP, OPA1, TARBP2, NEK11, NDUFS8, RHEB, CFAP91, EFCAB12, IFI27L1, COPS3, MLH1, DNHD1, TBCD, MYL6, MVB12A, XRRA1, SNRPA1, DNAJC24, NBPF14

Column: media-10.xlsx-D21_CAIFNvsCtrl-geneSymbol
Caption: exon skipping events in T21 cells (vs. D21) under basal conditions (Fig 5A, B; **Figure 5 – source data 1**)
Genes (276): SCAMP5, SNX3, MED25, ZNF573, FANCI, NEK11, ANKRD65, CELF1, DNHD1, KRABD4, DNAJC4, ANO6, TTC31, BRD9, REXO2, PUS7L, XRRA1, CEL, ZNF26, NIPA1, NBPF15, CIB2, PGAP2, RPS6KA3, UBXN8, NLGN3, IP6K2, TATDN3, FLAD1, LOC102724594, GARNL3, AACS, GGA1, SLC16A14, ANP32E, FKBP1A, CTBP2, KANK2, DAG1, WBP1, ZNF346, NBPF14, PFDN5, ZNF84, CCDC61, CCND3, RIDA, FAM186B, IL18BP, HNRNPH1, NUGGC, ZFP62, TMEM39B, ENOX2, PHF3, MTFR1L, IRAK3, PBRM1, NFYC, SRCAP, CLDND1, TNXB, TTC1, MXI1, DCUN1D2, HNRNPR, RAP1GAP2, TBC1D32, MATR3, LCP1, IL9R, SLC27A5, SPIDR, SMARCA2, UNC5CL, NMRAL1, NLRP11, ANKS3, LIPT1, PLAGL1, DOCK8, BRF1, RAP1A, ENTPD5, BCL11B, MYL6, ELOC, MEF2C, SH3YL1, OPA1, WARS1, UBE2K, KCTD21, CD44, ICOSLG, CCZ1, PPP2R2A, GIGYF2, MBNL1, EXOG, COPS3, ACTR2, MTHFSD, SDF2, GALK2, DRC10, ZNF329, ZFAND6, IMMP1L, ADAM15, SERPINH1, IKZF4, PTPRF, LGALS9B, TSFM, NR1H3, APEX1, YARS1, ELMOD3, RAB8B, MAPKAPK5, POLR1D, CCDC14, FLOT2, ARHGEF1, RHEB, GSS, CCDC120, HDAC10, MPHOSPH9, TPM4, SKA3, KRABD5, TRABD, TTC23, USP48, PARD3, U2AF2, CHEK1, INSL3, PINX1, GLTP, TIMMDC1, EFCAB12, SLAMF1, WDR20, ZNF10, SV2B, ASCC2, EIF3H, ZNF133, ZNF226, ARMCX5-GPRASP2, FARS2, IFI27L1, L3MBTL1, DRC12, PFKM, TAF6, USP53, FNBP1, FANCA, AP3M2, NQO2, CFAP91, TFDP2, CD70, KCTD20, NENF, RUNX3, C9orf85, ITGAL, DNAJC24, HSD17B6, ZNF707, RHBDD3, GON4L, ZEB1, ITGA10, RPS15, CS, UBP1, MFAP3, ABL2, NUP214, SIRT2, PRPSAP2, SYNGAP1, THBS3, CPAP, SNRPA1, GALNT6, CDC42SE2, POM121C, MRPL55, PRSS16, IRAK4, YAF2, PHACTR4, TMEM267, NPIPB5, NNAT, PSME3IP1, TBCD, SP2, WASF1, EML3, SLC16A6, KCP, BAIAP2, SEC63, RIC3, MCTP1, EZH2, ADAM22, TRIM27, MBD6, CD226, UBR7, CBS, ACSF3, DGKQ, TRNAU1AP, RPL41, CTDSP2, UQCC1, GATAD2A, BTNL9, MVB12A, LGMN, IRF3, RBMS3, NDUFV1, UBE3A, RWDD1, NDUFS8, MLLT10, CCDC7, BIRC6, TMEM214, STAT2, ATM, UBE2D2, STK33, MLH1, MTX2, TARBP2, PPHLN1, MCOLN3, CRTC2, TSLIG1, EXOC2, HOOK1, ZNF548, SFI1, GPHRA, FPGS, ATG13, CCZ1B, ALG8, FUT8, POU2F2, ZNF195, ARPC2, DCHS1, DYNLL1, NOL10, TCF7L2, DECR1, CNOT2, DGKI, CEP57L1, CERS4, DNAJC7, NAAA, RABGGTB
